Paper: PMC8437376 (part 9 of 14)
Source: Rummagene, which extracts columns of genes from supplementary tables. Genes are given as human symbols even where the study used another organism, and not in the table's order.

Column: NIHMS1737338-supplement-2.xlsx-46-Gene_Symbol
Caption: 55 isoform co-expression modules by analyzing the gene and isoform transcriptomes (Tables S8 and **S9**)
Genes (55): ARHGEF15, RSPH10B, ARHGAP4, MAPK15, DNAI1, SLC47A2, ZBBX, PRICKLE3, TUBB4B, SAXO4, DYNLT5, FBXW10B, CFAP43, CFAP100, BAIAP3, FRMPD2, PCSK4, EFCAB6, RNF224, MUC1, DRC12, IQANK1, CCDC40, ODAD4, CCDC78, CFAP46, PRR29, CIMAP1B, ZMYND10, DNAAF1, ODAD1, SPAG8, ZNF473, C2orf81, CFAP157, PTRH1, CFAP70, CFAP44, NFATC3, TYMP, TTLL10, IL17RD, VWA3A, EFCAB12, C5AR1, ODAD2, DZIP1L, CFAP96, LRRC71, CAPS, TPPP3, NXNL2, LRRC46, RIBC2, SAP30BP

Column: NIHMS1737338-supplement-2.xlsx-46-Ensembl_Gene_ID
Caption: 55 isoform co-expression modules by analyzing the gene and isoform transcriptomes (Tables S8 and **S9**)
Genes (53): CFAP100, NFATC3, SPAG8, SAP30BP, DYNLT5, CAPS, BAIAP3, TPPP3, ZBBX, RSPH10B, MAPK15, CFAP43, DNAAF1, PTRH1, CIMAP1B, EFCAB6, ZNF473, DZIP1L, C5AR1, ARHGAP4, ARHGEF15, CFAP157, IL17RD, CFAP46, ODAD4, FRMPD2, CCDC40, PRR29, CFAP70, ODAD2, LRRC71, MUC1, IQANK1, TUBB4B, DRC12, LRRC46, CCDC78, VWA3A, ODAD1, CFAP96, PCSK4, SLC47A2, ZMYND10, DNAI1, RIBC2, TYMP, NXNL2, CFAP44, EFCAB12, RNF224, TTLL10, SAXO4, PRICKLE3

Column: NIHMS1737338-supplement-2.xlsx-47-Gene_Symbol
Caption: 55 isoform co-expression modules by analyzing the gene and isoform transcriptomes (Tables S8 and **S9**)
Genes (25): RPS4Y1, HEXD, ZFY, DEGS1, PCDH11Y, NMRAL1, UTY, MAPK10, KDM5D, DDX3Y, PHKB, ARHGAP1, LDHAL6A, GRM7, EIF1AY, HAGH, SPESP1, SNRPA, NLGN4Y, CTNNA2, USP9Y, TMSB4Y, CCL3L3, ATP6V1E1, SLC1A4

Column: NIHMS1737338-supplement-2.xlsx-47-Ensembl_Gene_ID
Caption: 55 isoform co-expression modules by analyzing the gene and isoform transcriptomes (Tables S8 and **S9**)
Genes (24): SNRPA, MAPK10, DDX3Y, ZFY, HAGH, SPESP1, TMSB4Y, GRM7, EIF1AY, PCDH11Y, LDHAL6A, ATP6V1E1, DEGS1, KDM5D, UTY, PHKB, HEXD, USP9Y, NMRAL1, RPS4Y1, SLC1A4, ARHGAP1, NLGN4Y, CTNNA2

Column: NIHMS1737338-supplement-2.xlsx-48-Gene_Symbol; NIHMS1737338-supplement-2.xlsx-48-Ensembl_Gene_ID
Caption: 55 isoform co-expression modules by analyzing the gene and isoform transcriptomes (Tables S8 and **S9**)
Genes (35): SLC16A4, CATSPERG, TCEA3, PLPP4, KIF12, MGP, TSPAN4, PLD5, LCAT, HSD11B2, PDLIM3, CRACR2B, LTC4S, PSMB10, SLC12A4, SPNS3, SPNS2, LOXL4, EMP1, RAB26, NOD1, CERKL, PRDM8, CCDC80, BOC, MESD, PAX6, ZIC1, SCUBE2, MYO7A, NFATC1, CLEC18C, CLEC18A, SHD, CLEC18B

Column: NIHMS1737338-supplement-2.xlsx-49-Gene_Symbol; NIHMS1737338-supplement-2.xlsx-49-Ensembl_Gene_ID
Caption: 55 isoform co-expression modules by analyzing the gene and isoform transcriptomes (Tables S8 and **S9**)
Genes (45): DST, TCOF1, SCAF11, TYRO3, PTK2, SNTG1, MTDH, SLC2A13, CD63, CADM2, PRRC2C, HSP90AA1, DYNC1I2, CNTNAP3B, UPF3B, AAK1, SMAP1, UPF2, CADPS, NTM, NFE2L2, ANKS1B, PPP1R12A, UPF3A, NRDE2, DRC11, RIC3, PDIA3, LUC7L3, AFF4, RALBP1, HNRNPC, SEC62, ENSA, ACTN4, LRFN5, CHD1, SON, CSPP1, ANKRD17, PAAF1, BRD4, PSMA6, GOLM2, PHF14

Column: NIHMS1737338-supplement-2.xlsx-50-Gene_Symbol; NIHMS1737338-supplement-2.xlsx-50-Ensembl_Gene_ID
Caption: 55 isoform co-expression modules by analyzing the gene and isoform transcriptomes (Tables S8 and **S9**)
Genes (49): CIRBP, MLC1, TTYH1, WIPF1, CHDH, SLFN5, IL6ST, RAPGEF3, TOR1AIP1, CLDND1, CPT1A, SLC27A1, SLC1A3, MYO1E, ZNF98, GPRC5B, NEO1, ALDH7A1, SLC44A2, GOLIM4, TMT1A, NTRK2, GSN, PAMR1, MOSPD2, ASPH, CYBRD1, SFXN5, GLTP, PHLPP1, OPLAH, CD82, FIP1L1, NDRG1, PIK3C2A, TNIK, SLC1A2, ADGRL3, NDRG2, FKBP9, PIP4K2A, SLC12A2, SLCO3A1, PDGFRB, FXR1, CSRP1, ITGAV, SREBF1, LTBP3

Column: NIHMS1737338-supplement-2.xlsx-51-Gene_Symbol; NIHMS1737338-supplement-2.xlsx-51-Ensembl_Gene_ID
Caption: 55 isoform co-expression modules by analyzing the gene and isoform transcriptomes (Tables S8 and **S9**)
Genes (36): ZNF556, MKRN2OS, GPRC5C, TMEM266, SLC35F4, CBLN3, DHDDS, NDRG2, ARHGAP4, TTC1, PKIB, ACSF2, ATP4A, CLEC4G, MEIS1, RAB37, INHBE, PGAM2, THRSP, SMPDL3B, MRLN, SLC9D1, PDZK1, ZIC1, PILRA, PRSS3, WWOX, IL20RA, CEP76, ZCWPW1, EDEM2, TIMP4, STYXL1, CFAP45, TSLIG3C, PRCP

Column: NIHMS1737338-supplement-2.xlsx-52-Gene_Symbol
Caption: 55 isoform co-expression modules by analyzing the gene and isoform transcriptomes (Tables S8 and **S9**)
Genes (42): PAXX, RPL36, PPP1R18, AFAP1, RPL10A, CHMP2A, FASN, RPL35A, PRRC2A, POLR2G, COMMD3, GTF2A2, RPL7A, SRC, RPL19, UBE2D2, ERGIC3, RPL27A, FTH1, GPM6A, SCRIB, COTL1, HLA-A, DNMT1, KMT2B, COX7A2, CNOT1, TMSB4X, CFL1, RPS8, MVB12B, CPSF1, PRELID1, FAU, ZC3H4, RPL13, RACK1, RPL21, MYT1L, MICALL1, GSE1, CUTA

Column: NIHMS1737338-supplement-2.xlsx-52-Ensembl_Gene_ID
Caption: 55 isoform co-expression modules by analyzing the gene and isoform transcriptomes (Tables S8 and **S9**)
Genes (41): CPSF1, RACK1, RPS8, ERGIC3, PRELID1, MVB12B, DNMT1, POLR2G, RPL7A, UBE2D2, AFAP1, PRRC2A, RPL19, COMMD3, CNOT1, SRC, RPL35A, FTH1, ZC3H4, COTL1, TMSB4X, RPL10A, RPL36, FAU, MYT1L, GTF2A2, RPL21, RPL13, HLA-A, RPL27A, MICALL1, CUTA, PPP1R18, FASN, CFL1, CHMP2A, GSE1, GPM6A, PAXX, SCRIB, COX7A2

Column: NIHMS1737338-supplement-2.xlsx-53-Gene_Symbol
Caption: 55 isoform co-expression modules by analyzing the gene and isoform transcriptomes (Tables S8 and **S9**)
Genes (32): MCF2L2, MARF1, TYRO3, PRDM4, ELMOD3, RASL10A, ADD3, EMG1, ABR, ALDH3A2, GFM2, VIPAS39, SF3A3, PPP2CB, PPHLN1, TMEM214, DGLUCY, RARRES2, PGAM1, CHMP4A, CTSD, ORAI2, RNF150, SLC25A14, ARHGEF4, ATP13A2, SEPHS1, OSCP1, ATP1A1, STAT3, ATP6V0B, LSM10

Column: NIHMS1737338-supplement-2.xlsx-53-Ensembl_Gene_ID
Caption: 55 isoform co-expression modules by analyzing the gene and isoform transcriptomes (Tables S8 and **S9**)
Genes (33): RASL10A, RARRES2, GFM2, PPHLN1, DGLUCY, ELMOD3, CTSD, SLC25A14, ADD3, ATP13A2, ABR, ALDH3A2, MARF1, ATP1A1, PGAM1, PPP2CB, PHF24, TYRO3, CHMP4A, ATP6V0B, SF3A3, ORAI2, VIPAS39, EMG1, LSM10, PRDM4, TMEM214, RNF150, MCF2L2, ARHGEF4, SEPHS1, STAT3, OSCP1

Column: NIHMS1737338-supplement-2.xlsx-54-Gene_Symbol
Caption: 55 isoform co-expression modules by analyzing the gene and isoform transcriptomes (Tables S8 and **S9**)
Genes (22): NT5C3B, POMP, EIF3E, GABARAPL2, HNRNPD, CDC50A, MTURN, FKBP1A, PHACTR1, UEVLD, UNC50, BABAM2, NRDC, GNAZ, MORF4L1, FAABTP, TMEM62, LRPPRC, P4HB, PSMB10, ATCAY, FAM234B

Column: NIHMS1737338-supplement-2.xlsx-54-Ensembl_Gene_ID
Caption: 55 isoform co-expression modules by analyzing the gene and isoform transcriptomes (Tables S8 and **S9**)
Genes (23): ATCAY, SEPTIN2, EIF3E, HNRNPD, POMP, LRPPRC, P4HB, BABAM2, TMEM62, CDC50A, PSMB10, GABARAPL2, GNAZ, NRDC, UNC50, MTURN, PHACTR1, FAABTP, NT5C3B, UEVLD, MORF4L1, FKBP1A, FAM234B

Column: NIHMS1737338-supplement-2.xlsx-55-Gene_Symbol
Caption: 55 isoform co-expression modules by analyzing the gene and isoform transcriptomes (Tables S8 and **S9**)
Genes (20): IRF6, IFNLR1, LY6E, MORN1, PISD, AQP7, LIMA1, MCF2L, PATJ, CLCNKB, CRTAM, GFRA3, CAMK2B, ALOX5, VSX1, TSPAN9, TNFRSF25, TNK1, CHN2, SORBS3

Column: NIHMS1737338-supplement-2.xlsx-55-Ensembl_Gene_ID
Caption: 55 isoform co-expression modules by analyzing the gene and isoform transcriptomes (Tables S8 and **S9**)
Genes (19): TNFRSF25, CLCNKB, PISD, MORN1, ALOX5, VSX1, IFNLR1, AQP7, LY6E, CAMK2B, LIMA1, TSPAN9, SORBS3, IRF6, PATJ, CRTAM, GFRA3, MCF2L, TNK1

Column: NIHMS1737338-supplement-9.xlsx-P02P03-Gene_Symbol
Caption: yielding sets of differentially expressed genes (DEGs) and DEIs (STAR Methods; Tables S2 and **S3**)
Genes (1906): MMP14, GDI2, ADORA2A, GPX4, WIPF3, BLMH, METTL2B, STRN3, INTS4, SPTAN1, HSPA1B, BAAT, EMILIN2, VSTM2A, MRPS14, CRB1, HJURP, RAB29, MSL1, DACT1, FASN, SLC22A5, TIPE3, NME7, XRCC4, CDK2, SSRP1, ARHGEF1, PSMC2, EPHA5, RPL14, TCF4, GSTM1, SH3BP2, CAVIN2, RPS2, DCTN2, DAAM1, NCAN, KCTD10, CLSTN2, FSCN1, SLC25A18, GSTO1, TMEM185B, SRM, RPL4, RSPO3, SNRNP48, GTSE1, ZNF660, MXD1, LAMTOR3, HSDL1, MTSS1, RACK1, EMC10, PWWP2B, CRYBB1, MTA2, PLXNA2, JPH1, BRINP3, FSTL1, HSBP1L1, PFAS, NTPCR, FAM229B, LRCH3, POLRMT, NUTM2D, ZNF146, WDR45, TLE3, NEUROG2, RPS19, GTF2H3, PRKAR2B, MTA3, KLHDC8B, KIF5B, RAPGEF2, BCL7A, DTNB, UPP1, NEFM, ZBTB10, TBCD, MOB1B, STK32A, BCL11A, CTSH, TXNDC15, DDR1, KIAA1755, DMGDH, FN3KRP, STX12, CDO1, DENND6B, SIAH2, DOCK1, PIMREG, COL12A1, CNPPD1, PCDHB6, SRSF1, HSPA1A, MAP6, MRS2, CEBPG, ANKRD12, CBY1, DBN1, TMEM237, GMCL1, RAP1B, LHX2, HEPACAM, EIF5, RPRD2, SUMF2, ALDH1A2, RSPH1, RYR1, CDCA3, HES5, PGD, SLC35E2B, PRPF39, GPR137, ZC3H12A, KLHL42, FBXO28, SULT1A3, RPL41, CELF2, WNT10A, SEPTIN11, PDLIM7, ATP5F1B, ZNF652, USP30, FAM120C, HAPLN1, C3AR1, RNGTT, ZHX2, METRNL, PDPN, OPCML, NUP62, APPBP2, EFNB2, MPZL2, LMO3, FBXO32, RPS21, AHRR, FAR2, CDK16, MYORG, PSD3, WNT2B, EEF1A1, SLC25A42, FOXC2, ZNF827, TP53, PMP2, WWC1, PEX11A, CD9, DDX3Y, ING5, MAMLD1, PNRC2, ARID3B, TFAP4, C1QL4, PBX1, ZEB2, PLTP, TLE5, FOXO1, MAB21L1, KLF9, APBA2, MAPK14, CDK13, IL33, LHX5, SPECC1, ABCC9, TOMM20, FLYWCH1, MOCS2, HAVCR2, PICK1, LHFPL3, COX6A1, ODC1, CSNK1G3, TOP2A, CHMP2B, GLG1, SYNPO, ZNF84, F8A2, STT3A, HSPA8, VAX1, PDYN, IQGAP1, SFRP2, FAHD1, AQP4, ALDH1A3, BHLHE40, FZD9, SYNDIG1L, SLCO1C1, OGN, PGGT1B, RAP2B, ERICH5, CDC50A, ERP29, WRNIP1, C7, HLF, FHL1, HES4, SYT11, CD320, ACSL1, SASH3, SOX21, FOXD2, RPL18A, ASNSD1, SLC3A2, NPIPA7, LIMS2, HK1, SQLE, LRRC34, SRSF5, FARP1, ENO1, STRIP2, CPD, KNSTRN, TXNDC12, TP53I13, HBP1, DMC1, HIF1A, TRIM44, PRDX6, ACAA2, DUSP22, NAAA, TMPRSS9, AP1AR, IFT122, PARD3, CCND2, GPC5, ATP13A4, FOXC1, ARIH2, SHFL, ARB2A, MSI2, TOP1, KCTD12, NOP53, NR2E1, TRIOBP, PPP1R13B, COPS8, RRP8, MTFR1L, COA5, SH3RF3, PRDX3, FNBP1L, MIIP, PSMD6, GNAZ, SLC25A4, DAD1, GDAP1, USP11, SIGLEC8, KCNN3, MRPS25, IGFBP7, TMEM98, ACOT4, HERC4, COMMD2, TRIM24, COMT, SGCD, FAM20C, PCDHGB3, MTMR1, GGPS1, PIGO, ORAI2, WBP11, PDS5A, ZNF706, MRPL33, GAPDH, CCDC80, SEC62, ZNF250, TMEM130, METTL27, ITGB8, PDE1A, B3GAT3, MPDU1, IL7R, NET1, PCDHGA9, FKBP5, EVL, ATP6AP2, SMPDL3B, MED28, ITGAM, GTPBP6, HNRNPM, MDC1, NFE2L1, ADORA3, RPL21, AP3D1, RNF212, ANKRD65, CES4A, REEP1, SUB1, GALNT7, EMX1, TPI1, ARHGAP35, REX1BD, SLC1A6, VSNL1, C17orf107, C20orf96, BCL2, MSANTD4, FARSA, PPIB, AGO4, GRAMD4, FECH, PAIP2, HLA-E, EMID1, LEPR, CAMSAP3, CHMP3, COL3A1, TLR6, BEST1, TUT1, ZNF662, BKGD, MMAB, B4GALNT1, PCDHGA3, CCNI2, HEATR1, H2AC25, EZR, GID4, ZXDB, GABPA, CKAP5, PBX2, BCL9, HSF1, NRCAM, TLNRD1, IPO13, SPCS3, TERF2IP, AQP6, ACTN1, SNORC, FGFR3, NUAK2, MCM4, ZCCHC3, NPIPB11, MAST1, VCAN, SRSF10, TUBG1, CDC34, IMPDH1, MAP4K4, KPNA3, RNF145, IMP4, SEPTIN7, NWD1, SLC40A1, PRELID3B, ZBTB12, HPS4, GLIS2, GANC, MRPL23, KIF6, MRTO4, PRPF38A, NDUFB2, CDH9, PELI2, EFHD1, ZNF618, ETNPPL, ZSWIM6, LY75, SCN2A, SOCS3, VDAC1, MMD2, BBOX1, ZRANB1, PCSK5, H3C2, UST, TGFBR3, FN1, MZT2A, ASAH1, PYCR1, RGS16, ARFGAP2, JARID2, CD38, RFT1, TMX4, ISLR, TEX29, ZNF197, SURF4, ADAMTS9, NKAIN2, OR51E1, KLF5, NASP, P2RX2, TSLIG2, MAML3, DPF3, ATP1B3, MORF4L1, ABCF1, MOSPD1, FBXO42, TMEM150C, PTPRZ1, SFRP1, FMR1, MAP4K1, HOMER3, EXOC1, ACACA, PIK3C2A, CDK5R1, CHST7, ZMYM3, ACOT7, FBN2, SLC16A1, SUGP2, TMEM119, CIAO2B, SMIM17, MIDEAS, RAD23B, SIRT3, DYNLL1, GTF3C3, TM2D3, PSMA4, SAMTOR, ARNT2, RAB5C, ELP5, RPL31, FAT1, ADGRB2, MAX, GPD1, KCND3, ARHGEF6, HLA-DPA1, OGT, CLCN3, LOXL2, SIX1, SOX18, RPS20, CSF1R, CDS1, ZNF791, LTBP3, UNC79, CMTM6, CRHBP, ZEB1, PSMB4, LHX9, SLC2A10, ZSWIM4, RPSA, CACNA1H, CCND1, STK25, RNF20, AGO1, MORC2, PIK3R2, USP9Y, MNDA, MRTFB, RPL27, NDUFB5, L3MBTL3, SLC49A4, SKI, RTL8B, FRMD6, TMT1A, MED13L, SLITRK5, CXCL12, SLC31A1, NOMO3, PLGRKT, LCOR, DCC, GNAO1, EPB41L4A, SH3BP5, SHISA4, TMEM167A, EEF1G, GSX1, FXR1, APOLD1, HLA-DRB1, STAG1, PRODH, SREBF2, PEX6, DLL1, CAPN15, EBP, GRHPR, CAMK2G, MGLL, KRR1, COMMD7, RELL2, EFHC2, GTF2I, MRPS18C, HMGB2, ARHGAP33, RALGAPA2, CRYM, LRRN1, PARP14, CBLN4, UBE2D3, GPRC5A, EGFLAM, PEG10, GAL3ST4, TSKU, TENM4, BCL6B, RFC2, C6orf62, VIM, PTOV1, RNF19A, ALDH9A1, KCTD16, RNF14, B4GALT2, GPC4, FZD2, RHOV, MED29, PXN, TUBA1B, KLF6, MARCKSL1, PGGHG, HEY2, BCORL1, HAPSTR1, BRD3, FAT4, RAD54L2, HNRNPA1, ORC4, RBM39, NONO, DOK5, CYP1B1, DOCK8, UCK2, FCGR2A, EXOC2, NAT9, PHETA2, SPC24, IGSF9B, ABI2, ZNF282, SEMA6C, NUB1, SCAPER, NNAT, TMED9, WARS1, NR0B1, HGF, ACTB, TRMT112, NLGN1, ZNF395, NOP56, LSM6, KLHL35, TMEM123, RYBP, ALKBH5, ARSD, RFXANK, ZNF880, SLC25A3, SFSWAP, PAG1, CYBB, PRSS16, XPO6, NUP43, TMEM201, AFMID, EIF4G2, NPAS2, VTI1B, EEF1B2, FOSL2, ERVK3-1, DDX39A, POLK, SOX12, H1-10, MMAA, HTR2B, SORBS2, MEST, PSMB9, NDST4, PACRG, CHRD, XRCC1, PIGT, LRRC61, PARP9, UBE2R2, DOCK4, LEF1, KMT2A, DBX2, RPL19, GARNL3, ERCC2, ATP8B2, SRSF6, BTBD9, AKR1B1, ADH1B, CNTLN, RNH1, HLA-DMB, NSMAF, CERS4, VPS35L, RHOU, PGAM1, HCN3, HEY1, BMP5, G3BP1, ZNF91, KLHL17, POU3F3, C2CD5, CPSF2, DTX3L, NCBP2AS2, SAMD9L, TLR3, JRK, C14orf119, CDC6, RPF2, SEPTIN4, PDCD11, GIPC1, COQ7, AURKAIP1, OS9, COL6A3, GCN1, SCN1B, NUMBL, LIN28B, PSMD14, SNU13, ITPR2, INAFM2, GPATCH2L, BHLHE41, ARFGAP1, SFXN5, MFHAS1, RBFOX1, CX3CR1, RPS6KB2, CHEK1, DRAM2, CRABP2, CAND2, DNAJC18, HIBCH, TAFA2, ITGB5, CCNG1, TMEM200A, NXPH3, PCGF3, MEIS3, IRF2BPL, HEBP1, MSL2, RPUSD3, NPIPA8, ERGIC3, CNPY4, GFPT1, DNAH9, GAREM2, LSM4, EGLN1, LYPD5, IGFBPL1, C16orf89, DPYSL3, NXT2, MCL1, MAP7D1, HOGA1, SELENOT, KIN, FAM20A, AKR7A2, HNRNPC, ALDH1B1, GTPBP1, NKAIN1, OXLD1, POLD4, GRM2, ZFPL1, CAPG, FBH1, PRKAR1A, PPP2R2B, SGIP1, MXD4, SMAD5, HLA-DMA, ADAM33, TMED10, SNX3, LPCAT1, EOMES, KDM2A, BORCS7, CAPN1, LAMA2, HLA-DRA, WDR54, SLC9B2, CD37, SLC15A2, CH25H, HLA-DPB1, BCL6, INA, ZNF529, KLK6, TLR7, SPAG6, CLN5, CRLF1, RLF, ARL5C, CHADL, KLHDC8A, RBIS, PARD3B, MKKS, CABIN1, MATCAP2, CSNK1A1, FXYD6, CHD1, CYP27C1, FGD6, CLDND1, NADK2, ARPC5, KDELR1, RPL8, HDAC9, PCMT1, USP19, ARL17A, TRAPPC3, EEF2, PPT1, CYB5D2, ARHGEF4, PARK7, PALLD, A2M, AGO2, DPP8, CHST11, DCLK2, USP22, SYBU, EIF3H, CTPS1, LYN, SCP2, POU2F1, HBA2, SIRPB1, MAGEE2, ZNF440, STXBP5L, PCTP, C1QL2, TMSB4Y, SND1, TKTL1, TMEM229A, TEAD1, TMEM101, TXNL1, TBX18, LDLRAD4, RFX5, TMEM156, XPO7, LGALS3BP, RPL6, DHX34, SDCBP, RASSF2, NOL4L, TBL1XR1, ZNF326, AASDH, AIRIM, EDC3, AREL1, RAF1, SLC22A6, ZFY, CHID1, LACTB, ZNF26, TCEAL4, APBB1IP, HGS, SF3A1, PCGF5, RHOT2, IER5L, MBTPS2, ARID1A, ZNF518B, UBB, GABRA2, ADGRV1, STOML1, NUP50, NDUFA3, HSPD1, DMAC2, TMX1, ACER3, KRT8, CELF4, ANKRD29, AQP5, FANCG, KLHL18, PAQR5, LRRC43, SLC25A48, DCN, F8A3, KCNC4, SHISA9, CCNB2, TXNL4B, KIDINS220, AFDN, UBE2O, JPT1, DAB2, VASH2, SS18, GABRG1, FUCA1, ZNF606, MDH2, APRT, NOVA1, NUP107, MEOX2, VARS1, MED23, FOXJ1, CCR1, SATB1, NSUN7, ALDH5A1, TBCB, SLC6A13, PPM1L, IL20RA, UBXN2B, KIAA1614, HLA-DQB1, THRAP3, CTSK, TFR2, SP5, TP53BP2, TFPI, FDFT1, RPL30, PALM2AKAP2, WWTR1, TPD52L2, USP7, ACAT2, SOAT1, CDC42EP5, FAT3, ZNG1E, ATP6V0E1, LMO2, MED12L, S100A1, PCDHGB1, LANCL3, ALOX5AP, TRIM9, EEPD1, AMD1, CNTFR, RNF130, MEAK7, UBL4B, POP1, ERBB4, ZNF845, TPT1, AXIN2, UTY, SEMA6D, OAS1, LY6K, CYRIA, MICALL1, GOLGA8B, UBALD2, OBSCN, GNB5, GALNT15, CPOX, B2M, MZT1, ACY3, AZIN1, TMX2, WNT1, RB1, SPINDOC, HNRNPH1, GINM1, FRMD4B, PARD6G, ENTREP1, KBTBD2, FGF1, EIF2D, CRYL1, NT5DC2, MED22, PPFIA2, LDHD, NFIL3, ZBED11, FZD4, KIAA1217, FJX1, GRIN1, SEMA5B, FIBIN, NR4A2, PLPPR5, FAM171B, PLA2G5, ARHGAP45, ACOX1, NTM, TLK2, P2RY13, KCNK12, LBR, SLC1A1, NAXD, ZNF615, DCAF10, ASPN, PEAR1, ZNF678, ACADSB, PRC1, MCM2, ARHGAP21, APH1A, DBI, LSAMP, LILRB4, PPM1G, APCDD1, ZBED4, NRXN3, OMD, SYNPO2, DPP6, JUP, NRP1, SPACA6, RFX2, NIPBL, ERAP2, TSGA10, STAT3, SRRM2, CIRBP, TAGLN, GAD2, MGAT2, STX2, ZNF814, LRP8, ZCCHC8, ZDHHC18, GNB4, SMO, NDUFS7, ZFAND2A, MRPL50, TRPS1, DUS3L, CFAP418, PCDH11Y, KIF11, GNPAT, RAN, CDC25B, KCNS2, LIAT1, HGFAC, CYSTM1, JAKMIP2, CPNE3, XYLT1, MAD2L1, MLC1, NUCB1, FAM131A, SCRG1, USP5, RBFOX2, MAN2A1, KPNA1, MAPT, TOR1AIP1, DDX5, TOMM7, RABEP1, YY1, CUL4B, AIF1L, SLC37A1, PRPH2, IPO7, GOLIM4, BCL11B, PHACTR3, CRMP1, PGM2L1, HTRA1, F13A1, AAK1, RXRG, PRKX, CHUK, PPP1CA, SDHB, KDM5D, FKBP3, CNOT1, EPB41, ADISSP, RUVBL2, IRS1, RPL26, CDK6, HSD17B4, MTF2, XRCC5, SORD, SLC12A7, ITGA2, EZH2, SLC2A11, UNG, FOXK1, HNRNPU, GNPTAB, CDKN1A, VDAC2, GPHN, MAZ, CYP2E1, CARMIL1, MYOZ2, PHKG1, SELPLG, LRRC37A3, ATP6V1H, UNC5D, ATP6V0E2, RASGEF1C, TAGLN3, HCN1, ZNF780B, ADGRG1, PCBP2, CD8B, IGF2BP1, DDX3X, NYNRIN, VEZT, COL1A2, WDR47, GPC1, FRMD3, ARSI, PIK3C2B, PSMF1, TIMM44, HYI, ZNF609, NTHL1, NR4A3, GLS2, SKP1, TCEA2, ARID3A, TSPAN14, GPR63, ABHD5, MFF, IP6K1, NAP1L1, HSBP1, F8A1, NHLH1, TRIM11, TPM1, MNS1, RPF1, GSTO2, ADAM28, HPF1, PODN, EHHADH, SPTBN2, SLC27A1, RPS3, TMED1, TAF3, BCR, UTP4, RGL1, OLA1, TNN, CIMAP3, POFUT1, TET1, MAOA, YARS1, COQ6, NFIB, SPOP, RAB6A, SLC2A3, PCBD1, BIN1, ACTR6, SH3BGRL, U2SURP, ZNF655, TMUB1, SEMA3G, FASTK, EXTL3, PCOLCE, EIF1B, PILRB, RBM12B, LRRC41, CACNA2D1, NEURL3, GADD45G, UBE3B, PEBP1, SLK, DSCAML1, PRMT2, ERLIN2, NOL3, ROBO2, ANKLE2, DHDDS, SCUBE3, NEUROD2, PEG3, TBR1, ATPSCKMT, PHYHIPL, ADRB2, KIFC1, ADD2, PROM1, LDLRAD3, STMN4, RPGRIP1L, DZIP3, FKBP14, NOTCH2, BUD23, CAPZA2, MLF2, RABGAP1L, GPR108, PRTG, PLS3, RPL23, LHPP, DHRS3, PDXDC1, ITGAV, AMBN, POLD2, TOB1, MRPS26, PCSK9, MRPL53, BMP7, CC2D1B, KLF13, PRCP, DHRS9, FCGR1A, ACSL3, NREP, NHSL1, RPAIN, HSF4, ZNF775, PCDHGB2, HNRNPA2B1, TUBB, KANK1, ESRRG, SAMD8, ZNF695, MMP28, MAP1S, CFAP410, LUC7L3, TNC, ERO1B, PIAS4, CDC14B, DRAXIN, CHI3L1, EBI3, ANKFY1, VASH1, SRI, SMC3, ECH1, LARS1, RPP14, MRPL10, TEPSIN, EIF4H, C3, WNK1, OLIG2, NLGN4Y, PERP, ERN1, SEL1L, SLC25A6, RPL13, LUM, KERA, ING3, SPOCK2, HSD11B1L, SULT1C4, KDM4B, RBM3, NSG1, TDP2, EGFR, RCAN3, RPS11, TNPO1, CSTPP1, IFNAR1, A2ML1, ACVR2B, NEUROD4, STC2, RND1, ACTG1, KAT2B, C4orf36, ARHGAP29, NEO1, ADD1, PRKD1, CENPV, FREM2, THBS3, TP53I11, RPL15, GPR27, DNAJC8, GFPT2, DENND1A, VAC14, BNIP2, FOXK2, RGL2, HIPK1, S100PBP, AZI2, ZNF704, C1orf115, MAPRE2, SLC18B1, NR6A1, MAML2, BIRC5, CLPP, NEK2, YWHAZ, CDH8, UBE2D4, NAPA, SNTA1, SMOC1, GSTT1, COG4, TEX30, LPAR4, TGFBR1, AKAP8L, GPX3, FFAR4, CIC, FHOD3, CADM1, GPM6B, OLR1, HEPN1, HCLS1, FBXW2, GPR153, PLLP, PCNX1, SYT14, RAB11FIP2, SCARA5, MGRN1, SLC9A9, MATN3, COQ8B, TTC7B, CEP170, ABHD12, H2AC19, SDC1, CFH, SIN3A, ADRB1, BCAS1, NUDT19, INPP5A, HKDC1, TSPAN18, IVNS1ABP, CYRIB, CLDN9, LGALS8, SLC75A1, ZFP57, SOX15, GMEB1, TATDN2, MAP10, NENF, GAS6, CCDC97, NHERF2, LRP6, NRDC, C6orf89, CDC123, PRRG4, SLC12A9, APLP2, CYP2U1, MAPK8IP3, DNLZ, SLC29A3, PDE4DIP, STRC, AKT2, LANCL2, CLCN4, SLC16A2, VAMP4, RRM2, TOM1L2, G6PC3, KLHL29, OAT, SHMT2, COX7B, HFE, SREBF1, RNF26, CADPS, CMTM5, BTBD2, PLCD3, SLC35A5, PSPN, PIPOX, DLG1, CCT7, ZMPSTE24, ACADS, GAMT, DLX6, TUBA1C, PSAP, ARID5B, OTUD4, PTMS, TRAPPC1, NDRG4, TET3, CCM2, PCF11, SERF1B, CCT5, ABITRAM, CINP, GUK1, SLC39A10, NTS, MID1, TRAF3IP2, STC1, ATXN7L1, FEZ1, GOT2, ZNF83, PSMC3, QKI, SEC61A1, CALB2, PELO, WHRN, COMMD6, ARHGAP11B, URM1, UBAC1, ACBD7, AGPAT3, TMCO1, WDR6, PPP1R18, STAB1, CDH2, ZNF441, ARPC5L, CCDC32, PLPP3, PTP4A1, TMPO, FKBP1A, CCL3, FXYD1, TBC1D16, TMEM131, POFUT2, RNF8, MFGE8, SPEN, SOSTDC1, P2RY1, EBNA1BP2, CTSF, KCNQ2, MARK4, LRP10, HCFC1R1, PPP1R15B, ST14, MASTL, SPAG9, OTX2, NEK3, OR2W3, LONRF1, MXI1, CLSTN1, RPL35A, RPL36, TRAF7, ITSN1, PCDHB8, MAK16, PRRC2B, DYSF, PIK3R3, PRDX1, ARRDC4, SMARCC1, BTF3L4, TMEM86A, GSPT2, UTP18, CHLSN, TESPA1, TMEM38A, PBK, RNMT, FRZB, CALM2, KLHL15, IFT38, ITIH2, EIF4A1, SUPT6H, CHDH, CBR3, RPS9, COPZ1, PCBP1, FAM135B, RPS3A, ATP5MC1, BCL3, SURF1, HSPA6, HMGA2, CAPZB, PSMG3, PRKCA, ZNF579, CXCL1, IGF2, TEX2, NBPF1, ZNF416, FNBP4, PIRT, XPO1, ARMH3, TCP1, CHKB, KCNG1, CEP112, XRCC6, NTSR2, ENTREP3, UBXN2A, SULT1E1, APEX1, KATNBL1, STON1, MICA, SKAP2, TCEAL7, DEFA1, MATR3, WIPI2, SSU72, CRYAB, SAV1, SAR1B, CRLF3, CIZ1, ECSIT, DENR, RO60, PAK4, ACTL6A, LRRC37A2, CLK1, LIMCH1, HDAC5, GPRIN1, MYBL1, LEPROT, TWIST1, PIGK, SLC25A15, MRFAP1L1, PCYT1A, PI15, TRMT2A, MRPL43, FAM162A, C2orf80, MTOR, IER2, PKP4, PCDH20, SLCO2B1, FIS1, CLTA, UACA, RGS6, DNASE2, STK24, KIF1A, CHST13, SON, MOXD1, RADX, DNAJC3, SNRNP70, EPHA2, TMEM216, TDRD9, DPYSL5, NEDD9, RPLP1, ARHGAP11A, STIP1, MYL6, PRRX1, IRF6, DRAP1, CNOT12, CTNNA2, NPEPPS, GRIA2, QSER1, ZBTB5, PYROXD2, IGF2BP3, DYNC2I1, KIF1B, TPGS2, TMEFF1, ALX3, SCG3, POMK, RAMP1, ALDH1L1, GTF2H5, NUDT17, RPL32, LSS, COX6B1, ANKS1A, RPS16, MDH1, ID2, SELENOW, C1QBP, ATG16L2, PKM, POLR1A, VPS4B, PTEN, ENC1, PDGFRB, SHQ1, ARID3C, SAP18, PTPRK, ITGA8, LAPTM5, PFKFB2, SP9, GRM3, TFAP2C, PPP2R1A, C18orf32, ATF2, IFIH1, SMARCA4, PRMT7, ALX4, ATP2B1, HBG2, GLI3, CAMSAP1, ARMCX3, UBC, SYT12, USF2, RANGAP1, IGSF3, LPAR5, TKT, ETF1, CACNG3, NSMCE3, CASK, NUDT4, CIMIP2C, DTX4, BAZ1B, SERF1A, TMEM128, MRPS21, MCM7, ZFYVE16, SPATC1L, CYBA, RCN2, INCENP, MSN, PLXNA4, PQBP1, PXDN, CDKN2C, MILR1, NRG2, PPP4R1, IDH2, CASP2, HMGCR, FSIP1, AKAP19, COL20A1, STAC, NCALD, RGR, PPP1R14B, CAPRIN1, EXOC4, CHL1, AHCYL1, GPI, GET3, COL1A1, EFNB1, NCAPG, ENDOV, GMPS, RAB30, MIGA2, ATXN7, GRB10, ZNF33B, SCNN1D, WWC3, RPS23, TSPAN7, EMC1, ACACB, VPS37B, TAF11, USP18, EFNA2, PNP, BNIP3, SPC25, IQGAP2, JCAD, MYCN, CCT4, RPL18, GFAP, FBXL8, RNF168, KANSL1, DEK, NDUFAF3, FANCI, SPATA6, ARFGEF1, ANKRD52, NKX2-2, P2RY12, PIGH, TMX3, PTGES3, RNF5, UBQLN4, RBM18, RPS4Y1, SRGAP2, TUFM, CDAN1, OMG, KCNK2, RASL10A, COL21A1, OPRL1, ARHGEF7, FAM241A, REEP6, KPNA2, KDM5B, RPS14, CELSR1, MAF1, GJC1, C3orf70, RBM14, SIX2, RASA3, VXN, CBARP, MACF1, RIPOR3, PEX19, PTPN9, ARRDC3, WHR1, MSTN, KRT222, ZNF185, PARP2, SHISA5, USP46, IFI27L1, ST8SIA1, FAS, MYO1B, RPL10
